Paper: PMC7973024
Gene lists read by software from the paper's tables and supplementary files (Rummagene). Names were converted to human gene symbols, whatever the organism studied; row order is not kept.

Column: fmed-08-644053.nxml--Target_genes
Caption: RT-PCR System. The mRNA expression was normalized against GAPDH. Primer sequences were listed in **Table 1**  Primer sequences for RT-qPCRCDKN1BFASFOSFOXO1GABARAPL1HDAC1NFKB1PEX3PPP1R15ASIRT2CXCR4IFNGIL24MTMR14RB1GAPDH
Genes (16): CDKN1B, CXCR4, FAS, FOS, FOXO1, GABARAPL1, GAPDH, HDAC1, IFNG, IL24, MTMR14, NFKB1, PEX3, PPP1R15A, RB1, SIRT2

Column: Table_2.XLSX-Sheet1-ID
Caption: Twenty-five ferroptosis mRNAs were distinctly related to prognosis of ovarian cancer (**Supplementary Table 2**)  25 prognosis-related ferroptosis mRNAs in ovarian cancer  Click here for additional data file
Genes (25): AMBRA1, ATG7, ATG9A, CDKN1B, CTSD, CXCR4, EGFR, ERBB2, FADD, FAS, FOS, FOXO1, GABARAPL1, HDAC1, IFNG, IL24, MTMR14, NFKB1, NPC1, PEX3, PINK1, PPP1R15A, RAF1, RB1, SIRT2

Column: Table_1.XLSX-Sheet1-ACSL4
Caption: carcinoma samples were clustered on the basis of the expression levels of ferroptosis-related mRNAs (**Supplementary Table 1**)  A list of ferroptosis-related mRNAs  Click here for additional data file
Genes (59): ABCC1, ACACA, ACO1, ACSF2, ACSL3, AIFM2, AKR1C1, AKR1C2, AKR1C3, ALOX12, ALOX15, ALOX5, ATP5MC3, CARS1, CBS, CD44, CHAC1, CISD1, CRYAB, CS, DPP4, EMC2, FADS2, FANCD2, FDFT1, FTH1, G6PD, GCLC, GCLM, GLS2, GOT1, GPX4, GSS, HMGCR, HMOX1, HSBP1, HSPB1, IREB2, KEAP1, LPCAT3, MT1G, NCOA4, NFE2L2, NFS1, NOX1, NQO1, PEBP1, PGD, PHKG2, PTGS2, RPL8, SAT1, SLC1A5, SLC7A11, SQLE, STEAP3, TFRC, TP53, ZEB1
